Paper: PMC11867328
Source: Rummagene, which extracts columns of genes from supplementary tables. Genes are given as human symbols even where the study used another organism, and not in the table's order.

Column: pone.0298341.s003.docx-0-gene
Genes (56): ACSS2, AFTPH, AGAP5, BAX, CALR, CCNA2, CKAP2, DDX42, DVL3, EARS2, EIF3C, EIF3CL, FAM3C, FANCD2, GOLGA8N, GOLGA8O, GOLGA8R, HSD17B4, INKA2, INSIG1, KLF7, LENG8, MAGT1, NARF, NIN, NPIPB3, NPIPB5, NUCB2, NUDT4B, PLK1, POC1B-GALNT4, PPIA, PPP1CB, PRICKLE4, PRKDC, PSAT1, RPL12, RPL17-C18orf32, RPL22, RPL36A-HNRNPH2, RPS10-NUDT3, RPS17, RPS26, RUMY1, SAT1, SMN1, SPG7, TCF3, TMSB4X, TPTEP2-CSNK1E, TRIM66, UBR3, USP40, WARS1, ZNF296, ZNF490

Column: pone.0298341.s005.xlsx-degs_antiviral-Gene
Genes (89): ADAR, APCS, APOBEC3A, APOBEC3B, APOBEC3C, APOBEC3D, APOBEC3F, APOBEC3G, APOBEC3H, BST2, BTBD17, CCNK, CEACAM1, CHMP3, EIF2AK2, EIF2AK4, FAM111A, FBLN1, FCN1, FCN3, GSN, HDAC1, HMGA2, IFI16, IFIT1, IFITM1, IFITM2, IFITM3, IFNA2, IFNB1, IFNL3, ILF3, INPP5K, ISG15, ISG20, JUN, LTF, MAVS, MBL2, MID2, MX1, NBN, OAS1, OAS3, OASL, PARP10, PLSCR1, PML, POU2F3, PROX1, PTX3, RAD50, REST, RNASEL, RSAD2, SLPI, SNX3, SP100, SRPK1, SRPK2, STAT1, TARDBP, TFAP4, TNF, TNIP1, TRIM10, TRIM11, TRIM13, TRIM14, TRIM15, TRIM21, TRIM25, TRIM26, TRIM27, TRIM28, TRIM31, TRIM32, TRIM35, TRIM5, TRIM56, TRIM59, TRIM6, TRIM62, TRIM8, VAPA, VAPB, ZC3H12A, ZC3HAV1, ZNF639

Column: pone.0298341.s005.xlsx-degs_cell_death-Gene
Genes (162): ACIN1, ADD1, AKT1, AKT2, AKT3, APAF1, APC, APPL1, ARHGAP10, BAD, BAK1, BAX, BBC3, BCAP31, BCL2, BCL2L1, BCL2L11, BID, BIRC2, BIRC3, BMF, BMX, CASP3, CASP6, CASP7, CASP8, CASP9, CD14, CDH1, CFLAR, CLSPN, CTNNB1, CYCS, DAPK1, DAPK2, DAPK3, DBNL, DCC, DFFA, DFFB, DIABLO, DNM1L, DSG1, DSG2, DSG3, DSP, DYNLL1, E2F1, FADD, FAS, FASLG, FNTA, GAS2, GSN, GZMB, HMGB1, HMGB2, KPNA1, KPNB1, LMNA, LMNB1, LY96, MAGED1, MAPK8, MAPT, MLKL, NMT1, OCLN, OMA1, OPA1, PAK2, PKP1, PLEC, PMAIP1, PPP1R13B, PPP3CC, PPP3R1, PRKCD, PRKCQ, PSMA1, PSMA2, PSMA3, PSMA4, PSMA5, PSMA6, PSMA7, PSMA8, PSMB1, PSMB10, PSMB11, PSMB2, PSMB4, PSMB5, PSMB6, PSMB7, PSMB8, PSMB9, PSMC1, PSMC2, PSMC3, PSMC4, PSMC5, PSMC6, PSMD1, PSMD10, PSMD11, PSMD12, PSMD13, PSMD14, PSMD2, PSMD3, PSMD4, PSMD5, PSMD6, PSMD7, PSMD8, PSMD9, PSME1, PSME2, PSME3, PSME4, PSMF1, PTK2, RIPK1, RIPK3, ROCK1, RPS27A, SATB1, SFN, SPTAN1, STK24, STK26, TFDP1, TFDP2, TICAM1, TICAM2, TJP1, TJP2, TLR3, TLR4, TNFRSF10A, TNFRSF10B, TNFSF10, TP53, TP53BP2, TP63, TP73, TRADD, TRAF2, UBA52, UBB, UBC, UNC5A, UNC5B, VIM, XIAP, YWHAB, YWHAE, YWHAG, YWHAH, YWHAQ, YWHAZ

Column: pone.0298341.s005.xlsx-degs_chemokine-Gene
Genes (169): ADCY1, ADCY2, ADCY3, ADCY4, ADCY5, ADCY6, ADCY7, ADCY8, ADCY9, AKT1, AKT2, AKT3, ARRB1, ARRB2, BCAR1, BRAF, CCL1, CCL11, CCL13, CCL17, CCL19, CCL2, CCL20, CCL21, CCL22, CCL24, CCL25, CCL26, CCL27, CCL28, CCL7, CCL8, CCR1, CCR10, CCR2, CCR3, CCR4, CCR5, CCR6, CCR7, CCR8, CCR9, CDC42, CHUK, CRK, CRKL, CX3CL1, CX3CR1, CXCL1, CXCL10, CXCL11, CXCL12, CXCL13, CXCL16, CXCL2, CXCL3, CXCL5, CXCL6, CXCL8, CXCL9, CXCR1, CXCR2, CXCR3, CXCR4, CXCR5, CXCR6, DOCK2, ELMO1, FGR, FOXO3, GNAI1, GNAI2, GNAI3, GNB1, GNB2, GNB3, GNB4, GNB5, GNG10, GNG11, GNG12, GNG13, GNG2, GNG3, GNG4, GNG5, GNG7, GNG8, GNGT1, GNGT2, GRB2, GRK1, GRK2, GRK3, GRK4, GRK5, GRK6, GRK7, GSK3A, GSK3B, HCK, HRAS, IKBKB, ITK, JAK2, JAK3, KRAS, LYN, MAP2K1, MAPK1, MAPK3, NCF1, NFKB1, NFKBIA, NFKBIB, NRAS, PAK1, PARD3, PF4, PF4V1, PIK3CA, PIK3CB, PIK3CD, PIK3R1, PIK3R2, PIK3R3, PLCB1, PLCB2, PLCB3, PLCB4, PPBP, PREX1, PRKACA, PRKACB, PRKACG, PRKCB, PRKCD, PRKCZ, PTK2, PTK2B, PXN, RAC1, RAC2, RAF1, RAP1A, RAP1B, RASGRP2, RELA, RHOA, ROCK1, ROCK2, SHC1, SHC2, SHC3, SHC4, SOS1, SOS2, SRC, STAT1, STAT2, STAT3, STAT5B, TIAM1, VAV1, VAV2, VAV3, WAS, WASL, XCR1

Column: pone.0298341.s005.xlsx-degs_interferon-Gene
Genes (67): BST2, EGR1, GBP2, HLA-A, HLA-B, HLA-C, HLA-E, HLA-F, HLA-G, IFI27, IFI35, IFI6, IFIT1, IFIT2, IFIT3, IFITM1, IFITM2, IFITM3, IFNA1, IFNA10, IFNA13, IFNA14, IFNA16, IFNA17, IFNA2, IFNA21, IFNA4, IFNA5, IFNA6, IFNA7, IFNA8, IFNAR1, IFNAR2, IFNB1, IP6K2, IRF1, IRF2, IRF3, IRF4, IRF5, IRF6, IRF7, IRF8, IRF9, ISG15, ISG20, JAK1, MX1, MX2, OAS1, OAS2, OAS3, OASL, PSMB8, PTPN1, PTPN11, PTPN6, RNASEL, RSAD2, SAMHD1, SOCS1, SOCS3, STAT1, STAT2, TYK2, USP18, XAF1

Column: pone.0298341.s005.xlsx-degs_nfkb_signaling-Gene
Genes (204): ABHD8, ACTN1, ACTN3, ADGRB2, AGPAT1, ALG6, AP1S2, ARHGAP44, ARHGAP5, ARHGAP8, ARPC2, ASCL3, ASH1L, ATOH1, ATP1B1, BCKDK, BCL3, BCL6B, BDNF, BFSP1, BIRC3, BMF, BMP2K, BNC2, C1QL1, CD83, CDC14A, CDK6, CFAP69, CHD4, CHD6, CLCN1, COL11A2, COL16A1, CPD, CREB1, CTAGE4, CXCL10, CXCL11, CXCL16, CXCL2, CXCL5, CXCL6, CXCL9, CXCR5, CYLD, DAP3, DCLK1, DDR1, EBI3, EDN2, EGF, EHF, EIF5A, ENO3, ERN1, ETV6, FBXL12, FGF1, FGF17, FLRT1, FOXJ2, FOXS1, FTHL17, FUT7, GABRB1, GADD45B, GATA4, GEN1, GNAO1, GNB1, GNG4, GPHN, GREM1, GRIN2D, GRK5, HCFC1, HCST, HIVEP1, HOXA11, HOXB9, HSD11B2, HSD3B7, ICAM1, IER5, IFNB1, IGDCC3, IL13, IL1A, IL1RAPL1, IL1RN, IL23A, IL27, IL27RA, IL2RA, IL4I1, INO80D, IRF1, ITGB4, JAK3, JARID2, KANSL1L, KCNH3, KCNN3, KCNS3, KLK9, KRTAP13-1, LAMA1, LIG1, LRCH1, LTA, LTB, MADCAM1, MAML2, MAP3K8, MAP4K2, MED1, MMP9, MOB3C, MSC, MSN, MSX1, NFAT5, NFKB2, NFKBIB, NFKBID, NLK, NOL4, NR2F2, NTN1, OPCML, P2RY10, PAN2, PCBP4, PCSK2, PFN1, PLAU, PRDM12, PRX, PTMS, RALGDS, RAP2C, RBMS1, RELB, RIMS2, RIN2, RND1, RPS6KA4, RRAS, SALL1, SAMSN1, SDC4, SEC14L2, SESN2, SHOX2, SIN3A, SLAMF8, SLC11A2, SLC12A2, SLC6A12, SMOC1, SMPD3, SOBP, SOX10, SOX5, SP6, SPTB, STAT6, STC2, SUN2, TAL1, TCEA2, TLX1, TNF, TNFRSF1B, TNFRSF9, TNFSF15, TNFSF18, TNIP1, TP53, TP63, TRAF4, TRIB2, TRIM47, TSLP, TUBGCP4, UACA, UBD, UBE2D3, UBE2H, UBE2I, UBE4B, VCAM1, VSX2, WNT10A, WNT10B, ZBTB11, ZBTB5, ZBTB9, ZFP36L2, ZMYND15, ZNF232, ZNF384, ZNF821
